Gene lists read by software from the paper's tables and supplementary files (Rummagene). Names were converted to human gene symbols, whatever the organism studied; row order is not kept.

Genes (10): CACNA1G, CUL1, GRIA3, GRIN2A, HERC1, RB1CC1, SETD1A, SP4, TRIO, XPO7
Column: genes-15-01214.nxml-Table_1-Gene

Paper: PMC11431303
